Paper: PMC4777610
Source: Rummagene, which extracts columns of genes from supplementary tables. Genes are given as human symbols even where the study used another organism, and not in the table's order.

Column: v1.xml-Table_2-Protein
Genes (20): MGP, LRRN3, PNOC, MDK, SPATA2, CGREF1, WNT4, BDNF, SPECC1L, NPY, SLIT3, SRGN, SLIT1, CRHBP, NPTX2, CORT, NEGR1, FRY, PDZD8, RBP4

Column: v1.xml-Table_6-Encoded_product
Genes (6): PNOC, CORT, CRHBP, BDNF, NPTX2, NPY
